Paper: PMC7650294
Gene lists read by software from the paper's tables and supplementary files (Rummagene). Names were converted to human gene symbols, whatever the organism studied; row order is not kept.

Column: 12881_2020_Article_1112.nxml--Family
Caption: the identified variants are missense. Four variants are homozygous in four families: KC003, KC004, KC0**1**  Identified variants after the filtration procedureKC001LRRC16BKC003hetMYOFSTX2KC004KC005RPAP1NTN3TDRD12SPATA25KC007KC008COL6A5HLTFUTRNTBATAKRTAP17–1SYCP2KC010KC011
Genes (12): TBATA, COL6A5, SYCP2, RPAP1, SPATA25, UTRN, TDRD12, CARMIL3, HLTF, NTN3, STX2, MYOF
